Paper: PMC8684646 (part 8 of 11)
Source: Rummagene, which extracts columns of genes from supplementary tables. Genes are given as human symbols even where the study used another organism, and not in the table's order.

Column: 13099_2021_474_MOESM2_ESM.xlsx-G_F_Coriobacteriaceae_HB-ID
Caption: by FUSION. In presence/absence (P/A-HB) phenotype, 1693 genes were identified by TWAS for overall 6**2**  Additional file 2: Table S2. TWAS results for gut microbiota in sigmoid colon
Genes (10): EID2B, ATP10B, PJVK, ADO, PROM2, WDR45B, PYROXD2, CTNNB1, ZNF707, STPG4

Column: 13099_2021_474_MOESM2_ESM.xlsx-G_F_Erysipelotrichaceae_HB-ID
Caption: by FUSION. In presence/absence (P/A-HB) phenotype, 1693 genes were identified by TWAS for overall 6**2**  Additional file 2: Table S2. TWAS results for gut microbiota in sigmoid colon
Genes (17): ZNF155, SLC44A3, CDK5RAP2, TMEM167B, BDH2, STAT4, ERICH1, ARL3, CHL1, MMP24OS, ADGRL2, MGST3, PNMA8B, NPRL3, PLXNA4, RHOD, PDE8B

Column: 13099_2021_474_MOESM2_ESM.xlsx-G_F_Erysipelotrichaceae_RNT-ID
Caption: by FUSION. In presence/absence (P/A-HB) phenotype, 1693 genes were identified by TWAS for overall 6**2**  Additional file 2: Table S2. TWAS results for gut microbiota in sigmoid colon
Genes (13): MUC4, MOV10, AVEN, TRPM4, RAB14, SC5D, RAB22A, INPP5E, GTF2F2, NTS, CDC25B, FN3K, PBX3

Column: 13099_2021_474_MOESM2_ESM.xlsx-G_F_Porphyromonadaceae_HB-ID
Caption: by FUSION. In presence/absence (P/A-HB) phenotype, 1693 genes were identified by TWAS for overall 6**2**  Additional file 2: Table S2. TWAS results for gut microbiota in sigmoid colon
Genes (11): CENPE, ARRDC1, MAST4, PKDCC, IRF5, ZNF880, PJVK, PPP1R2, FBXL22, SLC47A1, TIMM17A

Column: 13099_2021_474_MOESM2_ESM.xlsx-G_F_Porphyromonadaceae_RNT-ID
Caption: by FUSION. In presence/absence (P/A-HB) phenotype, 1693 genes were identified by TWAS for overall 6**2**  Additional file 2: Table S2. TWAS results for gut microbiota in sigmoid colon
Genes (16): OPN3, PLVAP, CDK5RAP3, ZNF623, GNRHR, NMNAT3, ZKSCAN3, CDC42SE2, P2RX4, LMAN1L, ST8SIA1, PLGLB1, GNB5, WDR5B, CHML, SVBP

Column: 13099_2021_474_MOESM2_ESM.xlsx-G_F_Prevotellaceae_HB-ID
Caption: by FUSION. In presence/absence (P/A-HB) phenotype, 1693 genes were identified by TWAS for overall 6**2**  Additional file 2: Table S2. TWAS results for gut microbiota in sigmoid colon
Genes (8): BTN3A2, PIP4K2A, DDTL, MED17, CPT1C, GREM2, TTLL9, CERS4

Column: 13099_2021_474_MOESM2_ESM.xlsx-G_F_Rhodospirillaceae_HB-ID
Caption: by FUSION. In presence/absence (P/A-HB) phenotype, 1693 genes were identified by TWAS for overall 6**2**  Additional file 2: Table S2. TWAS results for gut microbiota in sigmoid colon
Genes (18): TSKS, GRHPR, BRD2, UBE2F, WDR5B, WDR3, MAGEF1, PTPRQ, SFTPD, GNB3, LIPI, CYFIP1, UBQLNL, PARP10, PHOSPHO2, PROM2, EIF5AL1, TAF11

Column: 13099_2021_474_MOESM2_ESM.xlsx-G_F_Rhodospirillaceae_RNT-ID
Caption: by FUSION. In presence/absence (P/A-HB) phenotype, 1693 genes were identified by TWAS for overall 6**2**  Additional file 2: Table S2. TWAS results for gut microbiota in sigmoid colon
Genes (18): STIMATE, HACD4, BTN3A2, FGFR3, BAHD1, ASTE1, SLC27A6, NIT2, ACOT1, PKD1L2, BIRC7, OR2W3, SLC35E2B, GPR153, MX1, ATAD3B, TRIM58, NFE2L3

Column: 13099_2021_474_MOESM2_ESM.xlsx-G_F_Ruminococcaceae_RNT-ID
Caption: by FUSION. In presence/absence (P/A-HB) phenotype, 1693 genes were identified by TWAS for overall 6**2**  Additional file 2: Table S2. TWAS results for gut microbiota in sigmoid colon
Genes (9): CYB5R2, SH3PXD2B, TMED9, NTS, NDUFV3, CCDC181, PLGLB1, PAX8, FANCG

Column: 13099_2021_474_MOESM2_ESM.xlsx-G_unclassified_K_Bacteria_HB-ID
Caption: by FUSION. In presence/absence (P/A-HB) phenotype, 1693 genes were identified by TWAS for overall 6**2**  Additional file 2: Table S2. TWAS results for gut microbiota in sigmoid colon
Genes (17): GALNT1, SLC22A31, EXOC3, CAPN3, RPA2, SLC35D4, PLGRKT, GEN1, IL17RA, AK2, CHST11, TSTD1, ZNF470, ULBP1, SMIM1, PJVK, SMIM30

Column: 13099_2021_474_MOESM2_ESM.xlsx-G_unclassified_K_Bacteria_RNT-ID
Caption: by FUSION. In presence/absence (P/A-HB) phenotype, 1693 genes were identified by TWAS for overall 6**2**  Additional file 2: Table S2. TWAS results for gut microbiota in sigmoid colon
Genes (9): RASA4B, TOM1L2, CCDC127, LRP11, RABL2B, GALNTL6, LRIT3, NUP35, PTPRQ

Column: 13099_2021_474_MOESM2_ESM.xlsx-G_O_Bacteroidales_HB-ID
Caption: by FUSION. In presence/absence (P/A-HB) phenotype, 1693 genes were identified by TWAS for overall 6**2**  Additional file 2: Table S2. TWAS results for gut microbiota in sigmoid colon
Genes (11): CAPG, CWF19L1, FEZ2, NDUFV3, TPRA1, GCFC2, CARF, MAP1B, TIPIN, MARCHF1, NUP107

Column: 13099_2021_474_MOESM2_ESM.xlsx-G_O_Bacteroidales_RNT-ID
Caption: by FUSION. In presence/absence (P/A-HB) phenotype, 1693 genes were identified by TWAS for overall 6**2**  Additional file 2: Table S2. TWAS results for gut microbiota in sigmoid colon
Genes (16): MEIOB, GAA, MTCL3, ANTXR2, LSMEM1, TBC1D26, ING5, ZNF197, SIGLEC12, BPI, LRRC15, TMEM230, SLC26A6, MTFR1L, TRIM38, PPA1

Column: 13099_2021_474_MOESM2_ESM.xlsx-G_O_Clostridiales_RNT-ID
Caption: by FUSION. In presence/absence (P/A-HB) phenotype, 1693 genes were identified by TWAS for overall 6**2**  Additional file 2: Table S2. TWAS results for gut microbiota in sigmoid colon
Genes (13): NDUFV3, MGST3, NBPF12, WDR5B, PJVK, PRKCB, PREX1, L3HYPDH, GAA, ATP2C2, ZNF575, SH3PXD2B, SLC22A31

Column: 13099_2021_474_MOESM2_ESM.xlsx-G_P_Bacteroidetes_HB-ID
Caption: by FUSION. In presence/absence (P/A-HB) phenotype, 1693 genes were identified by TWAS for overall 6**2**  Additional file 2: Table S2. TWAS results for gut microbiota in sigmoid colon
Genes (18): ENTREP2, NINL, TOX4, TRIM7, DKK1, CAPNS1, BICD1, CLIC6, ARL17B, NOL3, EDEM3, MERTK, ELMO3, PRDM15, NDUFV3, RUFY1, RMDN3, SNU13

Column: 13099_2021_474_MOESM2_ESM.xlsx-G_P_Bacteroidetes_RNT-ID
Caption: by FUSION. In presence/absence (P/A-HB) phenotype, 1693 genes were identified by TWAS for overall 6**2**  Additional file 2: Table S2. TWAS results for gut microbiota in sigmoid colon
Genes (12): HUS1B, ZP3, GLMP, HECW2, CPLX3, ADH1C, ZNF559, ECT2L, CLXN, TAS2R4, PEX11G, LMAN1L

Column: 13099_2021_474_MOESM2_ESM.xlsx-G_P_Firmicutes_HB-ID
Caption: by FUSION. In presence/absence (P/A-HB) phenotype, 1693 genes were identified by TWAS for overall 6**2**  Additional file 2: Table S2. TWAS results for gut microbiota in sigmoid colon
Genes (15): GPR26, F11R, L3HYPDH, LYNX1, HIPK4, PCMTD2, ZNF107, USP24, PIP5KL1, CRLF3, SULT1C2, KIF20B, TBC1D4, PKIB, IL15

Column: 13099_2021_474_MOESM2_ESM.xlsx-G_P_Firmicutes_RNT-ID
Caption: by FUSION. In presence/absence (P/A-HB) phenotype, 1693 genes were identified by TWAS for overall 6**2**  Additional file 2: Table S2. TWAS results for gut microbiota in sigmoid colon
Genes (12): FBLN2, PRKCA, GRHPR, PIGV, RHOD, C6orf120, STRC, MT1A, CHML, TLDC2, MYO7A, SH3PXD2B

Column: 13099_2021_474_MOESM2_ESM.xlsx-G_P_Proteobacteria_HB-ID
Caption: by FUSION. In presence/absence (P/A-HB) phenotype, 1693 genes were identified by TWAS for overall 6**2**  Additional file 2: Table S2. TWAS results for gut microbiota in sigmoid colon
Genes (15): DCTN5, BDH2, RBM43, ZNF600, CDC34, PGBD1, ZSCAN29, STRC, BSG, SFTPD, ECHDC3, GEN1, NADSYN1, GREM2, CWF19L2

Column: 13099_2021_474_MOESM2_ESM.xlsx-G_P_Proteobacteria_RNT-ID
Caption: by FUSION. In presence/absence (P/A-HB) phenotype, 1693 genes were identified by TWAS for overall 6**2**  Additional file 2: Table S2. TWAS results for gut microbiota in sigmoid colon
Genes (17): WDR5B, UPK3BL1, CFAP96, CAPN12, PLA2G2C, ZNF33B, MMP25, MAP3K6, TNFRSF10A, SEMA3A, MST1R, IFT122, RIN3, DNAH10, SLC47A1, TMEM229B, PLA2R1

Column: 13099_2021_474_MOESM2_ESM.xlsx-G_Veillonella_RNT-ID
Caption: by FUSION. In presence/absence (P/A-HB) phenotype, 1693 genes were identified by TWAS for overall 6**2**  Additional file 2: Table S2. TWAS results for gut microbiota in sigmoid colon
Genes (12): S100B, AGAP9, A4GNT, LRRC7, LAMC2, RNASEH2B, CCT8, FNDC9, CAPN8, PACRGL, NBPF1, CYFIP2

Column: 13099_2021_474_MOESM2_ESM.xlsx-G_Victivallis_HB-ID
Caption: by FUSION. In presence/absence (P/A-HB) phenotype, 1693 genes were identified by TWAS for overall 6**2**  Additional file 2: Table S2. TWAS results for gut microbiota in sigmoid colon
Genes (15): UBXN2B, ANKRD54, ATP6V0B, ZNF772, PJVK, CCDC7, NDUFV3, CHST15, LMOD3, ZDHHC4, BCR, TRUB1, LIME1, STYXL1, ZNF649

Column: 13099_2021_474_MOESM2_ESM.xlsx-G_Victivallis_RNT-ID
Caption: by FUSION. In presence/absence (P/A-HB) phenotype, 1693 genes were identified by TWAS for overall 6**2**  Additional file 2: Table S2. TWAS results for gut microbiota in sigmoid colon
Genes (12): WRN, CMIP, MRC1, ABCB9, WDR45B, DOCK4, OR2W3, BHMT2, POLM, LBR, DRG2, PACRGL

Column: 13099_2021_474_MOESM2_ESM.xlsx-O_Bacteroidales_RNT-ID
Caption: by FUSION. In presence/absence (P/A-HB) phenotype, 1693 genes were identified by TWAS for overall 6**2**  Additional file 2: Table S2. TWAS results for gut microbiota in sigmoid colon
Genes (12): SLC9A3, KIFC2, PITHD1, PRR13, CCDC82, GOLGA8B, TOX4, C1QL3, DNAH10, SLC29A3, TTLL9, C6

Column: 13099_2021_474_MOESM2_ESM.xlsx-O_Burkholderiales_RNT-ID
Caption: by FUSION. In presence/absence (P/A-HB) phenotype, 1693 genes were identified by TWAS for overall 6**2**  Additional file 2: Table S2. TWAS results for gut microbiota in sigmoid colon
Genes (11): CNIH3, APOBEC3G, AGRN, CDO1, MYO7A, ZC3H3, GBP1, MPDZ, HOXB7, LRRC34, SF3B1

Column: 13099_2021_474_MOESM2_ESM.xlsx-O_Clostridiales_RNT-ID
Caption: by FUSION. In presence/absence (P/A-HB) phenotype, 1693 genes were identified by TWAS for overall 6**2**  Additional file 2: Table S2. TWAS results for gut microbiota in sigmoid colon
Genes (11): ZNF534, CCDC80, ARHGEF25, MAP2K3, ZNF528, CCDC122, ARHGAP22, FSIP2, CERCAM, CDK6, SLC29A3

Column: 13099_2021_474_MOESM2_ESM.xlsx-O_Lactobacillales_HB-ID
Caption: by FUSION. In presence/absence (P/A-HB) phenotype, 1693 genes were identified by TWAS for overall 6**2**  Additional file 2: Table S2. TWAS results for gut microbiota in sigmoid colon
Genes (11): FASTK, AMIGO1, LRMDA, EIF3J, IVD, MYLK2, CEP57, IKZF4, MED20, MX1, CSPG5

Column: 13099_2021_474_MOESM2_ESM.xlsx-O_Lactobacillales_RNT-ID
Caption: by FUSION. In presence/absence (P/A-HB) phenotype, 1693 genes were identified by TWAS for overall 6**2**  Additional file 2: Table S2. TWAS results for gut microbiota in sigmoid colon
Genes (16): LSG1, CATSPER2, GTF2F1, BBIP1, ZNF232, SEC14L1, ITGB3BP, BSCL2, RPL10A, ATIC, RADIL, CDHR1, STOX2, TMEM143, LAMA5, ATP5MC3

Column: 13099_2021_474_MOESM2_ESM.xlsx-O_Rhodospirillales_HB-ID
Caption: by FUSION. In presence/absence (P/A-HB) phenotype, 1693 genes were identified by TWAS for overall 6**2**  Additional file 2: Table S2. TWAS results for gut microbiota in sigmoid colon
Genes (11): SERHL2, TC2N, WDR5B, MYOF, EIF5AL1, UBQLNL, SFTPD, CNIH3, SH3YL1, TOP3B, MAGEF1

Column: 13099_2021_474_MOESM2_ESM.xlsx-O_Rhodospirillales_RNT-ID
Caption: by FUSION. In presence/absence (P/A-HB) phenotype, 1693 genes were identified by TWAS for overall 6**2**  Additional file 2: Table S2. TWAS results for gut microbiota in sigmoid colon
Genes (16): ACOT1, ASTE1, SLC35E2B, NIT2, WRN, ANKRD27, PKD1L2, TRIM58, MIER1, GTF2F2, CRMP1, ARL16, GEMIN7, OR2W3, DCAKD, LRIT3

Column: 13099_2021_474_MOESM2_ESM.xlsx-O_Selenomonadales_RNT-ID
Caption: by FUSION. In presence/absence (P/A-HB) phenotype, 1693 genes were identified by TWAS for overall 6**2**  Additional file 2: Table S2. TWAS results for gut microbiota in sigmoid colon
Genes (11): ESYT3, ANKRD29, NELFCD, RAB15, TMEM167B, ZNF233, SURF1, DRG2, EHHADH, TBL2, TMX3

Column: 13099_2021_474_MOESM2_ESM.xlsx-P_Firmicutes_RNT-ID
Caption: by FUSION. In presence/absence (P/A-HB) phenotype, 1693 genes were identified by TWAS for overall 6**2**  Additional file 2: Table S2. TWAS results for gut microbiota in sigmoid colon
Genes (9): CERCAM, TNN, LURAP1, ANKLE1, GALNT1, ARHGEF25, MAP2K3, HABP4, KIFC2

Column: 13099_2021_474_MOESM2_ESM.xlsx-P_Lentisphaerae_HB-ID
Caption: by FUSION. In presence/absence (P/A-HB) phenotype, 1693 genes were identified by TWAS for overall 6**2**  Additional file 2: Table S2. TWAS results for gut microbiota in sigmoid colon
Genes (14): LMOD3, UBXN2B, ZNF649, NDUFV3, ATP6V0B, ZNF429, ZNF772, FANCG, MYO15B, ZDHHC4, RHOD, SH3PXD2B, COPA, ZNF462

Column: 13099_2021_474_MOESM2_ESM.xlsx-P_Proteobacteria_RNT-ID
Caption: by FUSION. In presence/absence (P/A-HB) phenotype, 1693 genes were identified by TWAS for overall 6**2**  Additional file 2: Table S2. TWAS results for gut microbiota in sigmoid colon
Genes (14): COPA, TMEM175, EPHA4, SAXO2, VCAM1, TRPM4, PXDN, GOLGA8H, C3orf18, RAB5C, CC2D2A, ZNF717, COL16A1, CAPZB

Column: 13099_2021_474_MOESM6_ESM.xlsx-C_Actinobacteria_RNT-ens_gene_id
Caption: The integral fine mapping results are shown in Additional file 5, **6**  Additional file 6: Table S6. Fine mapping results for gut microbiota in transverse colon
Genes (69): VANGL2, SNX13, ZNF205, ZNF592, ZDBF2, CDH23, CLDN10, CXXC4, TSTD1, TAGLN2, PCDH20, ZSCAN2, ATP1A2, TGDS, TYSND1, PPA1, STOX1, DCT, IFT38, TIGD7, GOLGA6L4, AP3M1, DNA2, METTL21A, GPR180, ZNF213, NDUFS1, BICDL2, NAA60, VSIG8, GREP1, SAR1A, ZNF75A, DNAJB12, CREB1, TSPAN15, DNAJC9, NMB, PCBD1, NUDT13, NIT1, PSAP, ASCC1, ALPK3, MANBA, PDE8A, MAP1LC3A, MICU1, DNASE1, CHST3, BDH2, TRAP1, AHI1, ADK, SLC25A16, PEX7, TP53INP2, WDR73, KCNJ10, NHLH1, DRC8, ZG16B, CFAP70, SPOCK2, NLRC3, FLYWCH1, RALY, FCRLA, RUFY2

Column: 13099_2021_474_MOESM6_ESM.xlsx-C_Actinobacteria_RNT-mol_name
Caption: The integral fine mapping results are shown in Additional file 5, **6**  Additional file 6: Table S6. Fine mapping results for gut microbiota in transverse colon
Genes (70): CFAP70, NLRC3, ZDBF2, CREB1, ZNF205, FCRLA, ADK, DNAJC9, SAR1A, MANBA, GREP1, ZNF213, STOX1, VANGL2, RUFY2, NIT1, NDUFS1, AHI1, CHST3, CXXC4, IFT38, NAA60, TSTD1, TGDS, BDH2, ZNF592, BICDL2, DCT, CLDN10, WDR73, ZG16B, DNAJB12, VSIG8, PCBD1, NMB, TSPAN15, PCDH20, FLYWCH1, TAGLN2, GOLGA6L4, METTL21A, KCNJ10, MICU1, DNASE1, PEX7, CDH23, NUDT13, DRC8, AP3M1, PSAP, TP53INP2, TYSND1, ZSCAN2, TIGD7, ATP1A2, SNX13, NHLH1, RALY, ZNF75A, GPR180, TRAP1, MAP1LC3A, DNA2, PDE8A, PPA1, FCGR2C, ALPK3, SPOCK2, ASCC1, SLC25A16

Column: 13099_2021_474_MOESM6_ESM.xlsx-C_Alphaproteobacteria_HB-ens_gene_id; 13099_2021_474_MOESM6_ESM.xlsx-C_Alphaproteobacteria_HB-mol_name
Caption: The integral fine mapping results are shown in Additional file 5, **6**  Additional file 6: Table S6. Fine mapping results for gut microbiota in transverse colon
Genes (61): ECHDC1, MRPL27, PCMTD2, NKAIN4, SLC9A8, PDK2, RPUSD3, RGS19, GNGT2, KCNQ2, PITRM1, CD160, LIME1, FAM171B, CRELD1, SLC38A10, EPN3, ACP6, CCDC40, CHD1L, TBC1D2B, GAA, SLC6A1, GULP1, ACSBG1, IL17RC, UGT3A2, OPRL1, POLR3GL, IREB2, CARD14, CIB2, NDUFS1, TRNT1, SGCA, ARFGEF2, MYCBPAP, TMED3, LIN7C, LMTK1, MTHFS, CHRNA5, CREB1, ANKRD40, NUDT17, NME1-NME2, PPDPF, DNAJC21, TAC4, SPATA20, MSH2, PDZK1, PSMA4, RBM11, QRSL1, CSE1L, NME1, XYLT2, ZDBF2, METTL21A, BEND3

Column: 13099_2021_474_MOESM6_ESM.xlsx-C_Alphaproteobacteria_RNT-ens_gene_id; 13099_2021_474_MOESM6_ESM.xlsx-C_Alphaproteobacteria_RNT-mol_name
Caption: The integral fine mapping results are shown in Additional file 5, **6**  Additional file 6: Table S6. Fine mapping results for gut microbiota in transverse colon
Genes (59): CDK20, SMIM20, GBP7, CRIPTO, CNIH4, SLC22A4, SPATA25, KIF3A, NXNL2, GNG10, HSDL2, FAM135B, DHRS9, STK39, SPC25, LRRC8B, WFDC3, ADGRL1, SLC2A10, SETD2, BAG5, STIM2, ACSL6, LEFTY1, CLXN, CHSY3, PTGR1, PEF1, KYAT3, B3GALT1, KLC1, SLC22A5, NOSTRIN, ZCCHC17, ZNF333, G6PC2, TNFRSF11B, SERINC2, DNTTIP1, TIMCC, NBEAL2, EYA2, CD207, ASPG, FBXO41, ANAPC4, XRCC3, KCNK9, MANEA, ZNF334, SUSD1, NAGK, GBP3, MARK3, PPP1R13B, RAPGEF6, H3-3A, HINT1, PKN2

Column: 13099_2021_474_MOESM6_ESM.xlsx-C_Deltaproteobacteria_RNT-ens_gene_id; 13099_2021_474_MOESM6_ESM.xlsx-C_Deltaproteobacteria_RNT-mol_name
Caption: The integral fine mapping results are shown in Additional file 5, **6**  Additional file 6: Table S6. Fine mapping results for gut microbiota in transverse colon
Genes (89): SLC35E4, TRIM23, TRIM9, IST1, NDUFS7, CLDN7, NIN, ABCA7, ZNF23, AMH, CCDC40, ZNF391, RTCB, CSNK1G2, ARF6, POLR2E, NUP42, STK31, THOC5, LIMK2, IL34, LMTK1, C2CD4C, ZKSCAN8, OSBP2, EFHB, AP3D1, MIS12, PLPP2, ATP8B3, SLC5A4, VCPKMT, ZNF184, WDR18, ALOX12, ZSCAN12, MTMR3, ZKSCAN3, GAA, DMAC2L, TC2N, ABT1, MAST4, SEC14L6, PGBD1, FKBP7, FAM174C, SFI1, PYGL, KIAA0753, DHODH, SMTN, TOMM7, RAPGEF5, CENPK, PMFBP1, ATP5F1D, ZFHX3, EFNA2, SHC2, ATXN3, PHLPP2, DUSP18, MTSS2, CALB2, CARD14, YBX2, SLC38A10, OSBPL6, H4C12, TRIP11, PDE11A, CATSPERB, GRIN3B, ABHD12B, EIF5A, PCSK4, CMTR2, MORC2, CPSF2, PPWD1, NIPSNAP1, BSG, ZSCAN9, RBM19, SAV1, GPX4, GAS2L1, ZNF19

Column: 13099_2021_474_MOESM6_ESM.xlsx-C_Gammaproteobacteria_RNT-ens_gene_id; 13099_2021_474_MOESM6_ESM.xlsx-C_Gammaproteobacteria_RNT-mol_name
Caption: The integral fine mapping results are shown in Additional file 5, **6**  Additional file 6: Table S6. Fine mapping results for gut microbiota in transverse colon
Genes (27): MRS2, SACK1F, C6orf62, APOBEC3D, POLR3GL, TAB1, RBM11, ATF4, TMEM230, MAVS, CDC25B, GTPBP8, CHD1L, DDX17, SLC35A5, TRIM2, ABHD10, ARFIP1, CD160, ACP6, ALDH5A1, APOBEC3C, CFAP44, APOBEC3G, NUDT17, MCTP2, PDZK1

Column: 13099_2021_474_MOESM6_ESM.xlsx-Div_Chao1_RNT-ens_gene_id; 13099_2021_474_MOESM6_ESM.xlsx-Div_Chao1_RNT-mol_name
Caption: The integral fine mapping results are shown in Additional file 5, **6**  Additional file 6: Table S6. Fine mapping results for gut microbiota in transverse colon
Genes (46): ACADSB, WDR35, TACC2, TNKS2, CREG1, SLC33A1, LY75, ARMS2, OSGEP, C10orf88, LDAH, TGFBRAP1, FAM47E-STBD1, POGK, MAEL, BTBD16, C2CD5, FAM47E, TTC32, MPC2, RECQL, PLA2R1, SCARB2, TIPRL, WDSUB1, MATN3, ARHGEF40, NAAA, SLC39A2, CAPZA2, DMBT1, CYCS, RPGRIP1, PLEKHA1, PYROXD1, GPA33, EFHB, KLHL33, MRPS9, PARP2, CCNB1IP1, BTAF1, CCDC158, PNP, EPB41L3, CNOT6L

Column: 13099_2021_474_MOESM6_ESM.xlsx-Div_NumberGenera_RNT-ens_gene_id; 13099_2021_474_MOESM6_ESM.xlsx-Div_NumberGenera_RNT-mol_name
Caption: The integral fine mapping results are shown in Additional file 5, **6**  Additional file 6: Table S6. Fine mapping results for gut microbiota in transverse colon
Genes (34): TNKS2, PYROXD1, CREG1, PNP, EFHB, EPB41L3, GPA33, CAPZA2, POGK, CNOT6L, FAM47E, LY75, TGFBRAP1, SCARB2, SLC33A1, CCDC158, MAEL, ARHGEF40, KLHL33, PLA2R1, OSGEP, CCNB1IP1, WDSUB1, SLC39A2, MRPS9, NAAA, RPGRIP1, BTAF1, FAM47E-STBD1, C2CD5, RECQL, MPC2, PARP2, TIPRL

Column: 13099_2021_474_MOESM6_ESM.xlsx-Div_Shannon_RNT-ens_gene_id; 13099_2021_474_MOESM6_ESM.xlsx-Div_Shannon_RNT-mol_name
Caption: The integral fine mapping results are shown in Additional file 5, **6**  Additional file 6: Table S6. Fine mapping results for gut microbiota in transverse colon
Genes (39): SIRPB1, VAMP1, ITIH4, PPM1M, NUP42, ACTR8, SIRPB2, TOR3A, MPHOSPH8, IFT88, PSMF1, NT5DC2, SFMBT1, TAPBPL, NOP56, ANO2, CAPZA2, TNKS2, TOMM7, STK31, DNAI7, NEK4, BTAF1, STAB1, ZNF384, AXDND1, LHX4, ATP6V1E2, RFT1, NSFL1C, GLYCTK, BCAT1, RAPGEF5, NPHS2, CRIPT, TDRD5, GRM2, MSH2, RSPO4

Column: 13099_2021_474_MOESM6_ESM.xlsx-F_Acidaminococcaceae_RNT-ens_gene_id; 13099_2021_474_MOESM6_ESM.xlsx-F_Acidaminococcaceae_RNT-mol_name
Caption: The integral fine mapping results are shown in Additional file 5, **6**  Additional file 6: Table S6. Fine mapping results for gut microbiota in transverse colon
Genes (81): ZDBF2, SMPD1, ZFHX3, UBQLNL, NDUFS1, PI4KA, PKD2L1, FAM120AOS, HEPHL1, CCDC116, HSD17B3, TOP3B, BTRC, TRIM68, ALDH9A1, AKAP11, BKGD, GRHL1, CAVIN3, CWF19L1, SERPIND1, METTL21A, ZNF169, CFAP44, MRE11, B3GALT5, C11orf42, ARVCF, CDC45, FHIP1B, SMCO4, SUSD1, THAP7, CREB1, YWHAQ, SEC31B, PSMG1, TPD52L1, HDDC2, ERN2, SH3BGR, SLC5A11, EPSTI1, FBP2, RRM2, GNG10, PPM1F, HSDL2, ZKSCAN2, MGST3, GTPBP8, SNAP29, BARX1, TMCO1, TXNRD2, GPR83, MRPL40, UGT2B7, GET1, TAF1B, LZTR1, ZNF74, YDJC, ALDH5A1, PPIL2, PTGR1, FAXC, C6orf62, MRS2, MED15, RFWD3, SIDT1, CHP2, ECHDC1, VWA8, MMS22L, KLHL9, LCA5L, BLOC1S2, SLC71A2, FBP1

Column: 13099_2021_474_MOESM6_ESM.xlsx-F_Coriobacteriaceae_RNT-ens_gene_id; 13099_2021_474_MOESM6_ESM.xlsx-F_Coriobacteriaceae_RNT-mol_name
Caption: The integral fine mapping results are shown in Additional file 5, **6**  Additional file 6: Table S6. Fine mapping results for gut microbiota in transverse colon
Genes (37): SLC22A3, KCNQ2, MESP1, SLC22A1, PPDPF, OSBPL6, MFGE8, UBLCP1, TRPC6, NARS2, GTF2H5, DROSHA, TCP1, RSPH3, TTC4, ALDH9A1, AP3S2, USP24, RGS5, PCDH20, NKAIN4, GID8, RETREG1, FKBP7, POLG, WDR93, ADRA1B, MROH7, PDE11A, FAM3C, RNF122, OGFR, BIRC7, POFUT3, PEX11A, TICRR, SLC17A9

Column: 13099_2021_474_MOESM6_ESM.xlsx-F_Desulfovibrionaceae_RNT-ens_gene_id
Caption: The integral fine mapping results are shown in Additional file 5, **6**  Additional file 6: Table S6. Fine mapping results for gut microbiota in transverse colon
Genes (46): PTER, PGPEP1L, ATXN3, ADAMTS17, RPP14, SCAMP1, SMTN, PDHB, TC2N, DUSP18, YWHAZ, PGBD1, LRRC28, C1QL3, ZKSCAN8, TMEM230, SPAG1, CDC25B, TBCA, CPSF2, TRIP11, ACOX2, SNX31, ABT1, MAVS, ABHD6, FBXO43, AP3B1, H4C12, CATSPERB, ZNF184, SFI1, WDR41, LYSMD4, ZKSCAN3, ZBED3, SLC5A4, LIMK2, EFHB, ZSCAN9, RTCB, MEIG1, ZNF391, RBM19, GXYLT1, ZSCAN12

Column: 13099_2021_474_MOESM6_ESM.xlsx-F_Desulfovibrionaceae_RNT-mol_name
Caption: The integral fine mapping results are shown in Additional file 5, **6**  Additional file 6: Table S6. Fine mapping results for gut microbiota in transverse colon
Genes (47): ADAMTS17, CPSF2, C1QL3, ABHD6, H4C12, RBM19, ZNF184, MEIG1, TBCA, SMTN, PGPEP1L, TRIP11, WDR41, ATXN3, SLC5A4, PDE8B, ZSCAN12, CATSPERB, LRRC28, ZBED3, ZKSCAN3, TC2N, YWHAZ, ACOX2, GXYLT1, PGBD1, LYSMD4, ZSCAN9, TMEM230, FBXO43, RPP14, SFI1, EFHB, ZNF391, LIMK2, AP3B1, SNX31, SPAG1, SCAMP1, PDHB, PTER, ABT1, RTCB, DUSP18, MAVS, CDC25B, ZKSCAN8

Column: 13099_2021_474_MOESM6_ESM.xlsx-F_Enterobacteriaceae_RNT-ens_gene_id; 13099_2021_474_MOESM6_ESM.xlsx-F_Enterobacteriaceae_RNT-mol_name
Caption: The integral fine mapping results are shown in Additional file 5, **6**  Additional file 6: Table S6. Fine mapping results for gut microbiota in transverse colon
Genes (31): MBTPS1, INCA1, SPAG7, CTSB, USP6, C17orf107, RABEP1, SLC12A6, USP10, NEIL2, PDSS1, MASTL, SLC52A1, ANKRD26, MRPL19, GOLGA8B, CHRNE, POLE4, MIS12, NUP88, CAMTA2, SCIMP, TAF1C, TSPYL5, MTMR9, TRMT9B, TMTC1, ADAD2, ZNF232, GCFC2, RALA

Column: 13099_2021_474_MOESM6_ESM.xlsx-F_Enterococcaceae_RNT-ens_gene_id; 13099_2021_474_MOESM6_ESM.xlsx-F_Enterococcaceae_RNT-mol_name
Caption: The integral fine mapping results are shown in Additional file 5, **6**  Additional file 6: Table S6. Fine mapping results for gut microbiota in transverse colon
Genes (119): FAM53A, SERPINE2, ACOX3, AGXT, TTC12, IP6K3, PPIE, RPS18, UTS2B, AP3M1, RNF212, EPB41L3, GPR35, CD79B, CCDC50, DTYMK, GOLGA8O, ZIK1, COX7A2L, CHRM5, RPS5, TRMT44, ZNF646, LRMDA, GGACT, ZNF417, OXER1, ZFP28, ACADSB, PABPC4, ANKMY1, LEMD2, BTBD16, SRPK1, DMBT1, TACC3, ZNF248, SLC26A1, TMEM129, ZNF773, ZNF772, TACC2, PTGR3, PLEKHA1, TMEM132B, ITGAD, ZNF211, P3H2, RPS10, NXPE1, ZNF586, BLTP3A, INSYN2A, CNOT1, ZNF135, RNF138, MTERF4, ADK, STK25, ZNF749, MZF1, PIGG, C10orf88, TMTC4, ZFYVE28, ZNF132, ZNF718, ZNF837, BCL7C, REXO2, PSMC5, TAF11, MAB21L4, IDUA, ANKK1, SLC5A2, GOLGA8N, CFAP70, TMPRSS5, RPL10A, ACE, ZNF544, LRP1B, SLC27A5, PPT1, GRK4, ZNF584, ZNF587, MYL5, ZNF550, MAEA, INPP5B, SNRPC, ARMS2, AFAP1, PPFIA2, KRABD5, BMP8A, OXCT2, NDUFS5, STX1B, HAAO, PASK, ZNF217, TMEM175, ITPR3, ZNF419, FTSJ3, RNF4, DGKQ, UVSSA, VDAC2, ILRUN, BAK1, BRD2, KLHL9, PCGF3, ZNF304, FGFR3

Column: 13099_2021_474_MOESM6_ESM.xlsx-F_Erysipelotrichaceae_RNT-ens_gene_id; 13099_2021_474_MOESM6_ESM.xlsx-F_Erysipelotrichaceae_RNT-mol_name
Caption: The integral fine mapping results are shown in Additional file 5, **6**  Additional file 6: Table S6. Fine mapping results for gut microbiota in transverse colon
Genes (66): SLC25A26, CDKAL1, ZNF528, LY6G5B, HLA-DQA1, SETBP1, MCTP2, LEFTY1, RNF5, HLA-DOB, ZNF816, CNIH4, EGFL8, CENPU, PPP2R1A, SKIC2, ZNF415, MICB, ZNF83, EML6, C4A, FAM149A, DTYMK, LAIR2, ZNF677, TMC4, HLA-DRB5, HLA-C, NOTCH4, ZNF611, HLA-DQB1, ATF6B, RPS9, ZNF160, STK25, SCIN, ZNF880, HLA-DQB2, CYP21A2, NDUFA3, OSCAR, D2HGDH, F11, ZNF761, LRPAP1, ETAA1, RIT2, ZNF320, HDLBP, ZNF701, BRD2, ALDH7A1, MICA, GRK4, PRRT1, BAG6, ZNF600, AGER, ACYP2, ATG4B, H3-3A, VWDE, HLA-DQA2, APOM, KLKB1, LILRA3

Column: 13099_2021_474_MOESM6_ESM.xlsx-F_Lachnospiraceae_RNT-ens_gene_id
Caption: The integral fine mapping results are shown in Additional file 5, **6**  Additional file 6: Table S6. Fine mapping results for gut microbiota in transverse colon
Genes (81): GPR27, ITPR3, DAD1, OPRL1, PPDPF, OXA1L, LAMB1, TMEM81, CGGBP1, SIRT5, LTB4R, SRPK1, AEBP2, SLC25A41, NAPG, IP6K3, TAF11, USP10, PSMB5, FAM171B, BRD2, DHRS1, PEX7, CHST2, EMC9, RFX3, AHI1, TGM1, JARID2, RPS10, DSTYK, ERAP2, RFC1, KLHL29, CRELD1, PM20D1, HAUS4, CCDC71L, KLHL5, DHX36, RGS19, CNTN2, PCMTD2, SNRPC, ILRUN, SKIC3, LIME1, CIBAR2, KHNYN, TSSK4, RAB29, NKAIN4, CBLN3, MMS22L, XAB2, KCNQ2, BLTP3A, FAXC, SLC6A1, LEMD2, RPS18, GFOD1, BAK1, CPNE6, CLEC4M, SLC41A1, GULP1, NUCKS1, RPL10A, TWSG1, RIPK3, SDR39U1, CERS4, RPUSD3, NFASC, RBM23, CLEC4G, C3orf38, ADGRE1, GPR108, IL17RC

Column: 13099_2021_474_MOESM6_ESM.xlsx-F_Lachnospiraceae_RNT-mol_name
Caption: The integral fine mapping results are shown in Additional file 5, **6**  Additional file 6: Table S6. Fine mapping results for gut microbiota in transverse colon
Genes (82): DAD1, RPS18, RIPK3, TAF11, SNRPC, AEBP2, BAK1, PPDPF, OXA1L, LIME1, HAUS4, SRPK1, RFX3, KLHL5, RGS19, PSMB5, CPNE6, CNTN2, TBC1D7, TGM1, PCMTD2, CLEC4G, SKIC3, CBLN3, GFOD1, GPR27, TMEM81, CERS4, GPR108, FAXC, CHST2, ADGRE1, SDR39U1, CCDC71L, JARID2, ITPR3, CLEC4M, DHX36, RPL10A, LAMB1, PEX7, IL17RC, NUCKS1, KCNQ2, EMC9, FAM171B, KHNYN, AHI1, USP10, RBM23, MMS22L, NAPG, SIRT5, BLTP3A, ILRUN, BRD2, C3orf38, IP6K3, RAB29, RPUSD3, RFC1, NKAIN4, NFASC, SLC41A1, XAB2, TSSK4, RPS10, CRELD1, GULP1, ERAP2, CGGBP1, SLC25A41, SLC6A1, LTB4R, DHRS1, LEMD2, TWSG1, DSTYK, CIBAR2, OPRL1, KLHL29, PM20D1

Column: 13099_2021_474_MOESM6_ESM.xlsx-F_Peptostreptococcaceae_RNT-ens_gene_id; 13099_2021_474_MOESM6_ESM.xlsx-F_Peptostreptococcaceae_RNT-mol_name
Caption: The integral fine mapping results are shown in Additional file 5, **6**  Additional file 6: Table S6. Fine mapping results for gut microbiota in transverse colon
Genes (52): RBM12B, CARS2, SGSM1, PROSER1, AGAP4, CAPS2, CRYBB2, MIMS2, NHLRC3, CENPN, RBM11, MESP1, SV2B, SUMF1, ZNF396, VIRMA, PKD1L2, NDUFAF6, FBXL17, GTF2H5, TFIP11, LINS1, GGT1, MOCOS, GLIPR1, MAN2A2, KRR1, ZNF774, GLIPR1L2, SLC22A3, CEP68, SLC22A1, TCP1, MAPK8, CMC2, RCCD1, CRYBB3, ARHGEF7, RSPH3, IQGAP1, CIB1, GLIPR1L1, FASTKD4, HPS4, ZNF24, INTS8, FES, LRRK1, STOML3, TRNT1, PDP1, TMEM273

Column: 13099_2021_474_MOESM6_ESM.xlsx-F_Porphyromonadaceae_RNT-ens_gene_id; 13099_2021_474_MOESM6_ESM.xlsx-F_Porphyromonadaceae_RNT-mol_name
Caption: The integral fine mapping results are shown in Additional file 5, **6**  Additional file 6: Table S6. Fine mapping results for gut microbiota in transverse colon
Genes (47): CTIF, AEBP2, CYP4F2, PGPEP1, ZC3H3, ARFGEF2, C9orf40, GLI4, BABAM1, PPP1R1C, PDE4C, IQCN, ANKLE1, OCEL1, TMEM273, ZBTB49, WSB2, SSBP4, PSCA, MRPL34, RAB8A, KBTBD2, NMRK1, KATNAL2, HAUS8, BMPER, LY6K, CYP4F11, CSE1L, THEM6, AGAP4, NUP35, WDR7, PIBF1, MAPK8, CAPZA2, POLI, PIAS2, LYNX1, ISYNA1, DDA1, C19orf44, GPIHBP1, SLC2A9, SLC9A8, TSNARE1, MIMS2

Column: 13099_2021_474_MOESM6_ESM.xlsx-F_Rhodospirillaceae_RNT-ens_gene_id
Caption: The integral fine mapping results are shown in Additional file 5, **6**  Additional file 6: Table S6. Fine mapping results for gut microbiota in transverse colon
Genes (84): KIF3A, APRT, NOSTRIN, HSD17B11, DHRS9, TFB1M, ITGB3BP, IL6R, ZNF506, MARK3, HPS3, PTPN13, CHTOP, REXO2, THBS3, PERM1, CNKSR3, ZNF714, ANK1, XRCC3, JAK1, RNF166, ZNF66, ATAD3C, TMPRSS5, SMIM19, SLC27A3, TNFRSF11B, CDK20, TDRD10, ZNF253, CDK11A, CALML6, HINT1, ANKRD65, ANKK1, CHSY3, ZNF717, NXPE1, BAG5, ATAD3B, SLC35E2B, SSU72, NXNL2, ZNF682, CTU2, ACSL6, AGTR1, C1orf159, SUSD1, CLXN, NUDT9, ISG15, SLC39A1, ASPG, MXRA8, ZNF737, HSD17B13, PPP1R13B, VDAC3, INTS11, TTC12, GNG10, ARSJ, ZNF486, CDK11B, ANAPC4, PTGR1, KLHDC4, G6PC2, B3GALT1, SLC22A4, KLC1, RAPGEF6, ADGRL1, SPC25, ZNF333, STK39, ZNF626, NAP1L5, SLC22A5, HSDL2, AP3M2, ZNF90
